Gene lists read by software from the paper's tables and supplementary files (Rummagene). Names were converted to human gene symbols, whatever the organism studied; row order is not kept.

Genes (11): SLC30A7, SLC30A8, SLC30A6, SLC30A4, SLC30A3, SLC30A9, GAPDH, SLC30A2, SLC30A10, SLC30A1, SLC30A5
Column: 41598_2020_75012_MOESM1_ESM.docx-1-Gene
Caption: the higher-risk areas for upper gastrointestinal cancer both in China and worldwide8–11 (Supplementary Figures **S1**)  Supplementary Information

Genes (10): SLC30A4, SLC30A1, SLC30A5, SLC30A6, SLC30A2, SLC30A3, SLC30A8, SLC30A9, SLC30A7, SLC30A10
Column: 41598_2020_Article_75012.nxml--Unnamed_0
Caption: better prognosis in 5 fluorouracil (FU)- based adjuvant treatment. Nevertheless, overexpression of SLC30A2-3 and **8**  The relationship between SLC30A family genes and OS of GC patients with no perforation (Kaplan–Meier Plotter)SLC30A1SLC30A2SLC30A3SLC30A4SLC30A5SLC30A6SLC30A7SLC30A8SLC30A9SLC30A10

Paper: PMC7591519
